Paper: PMC3536633
Source: Rummagene, which extracts columns of genes from supplementary tables. Genes are given as human symbols even where the study used another organism, and not in the table's order.

Column: 1746-6148-8-64.nxml--Gene_symbol
Caption: software (Biogazelle, Ghent, Belgium), including the geNorm tool to assess reference genes stability (Table **4**)  Reference genes stability according to geNormHPRTSDHARPL32GAPDHACTB
Genes (5): ACTB, GAPDH, HPRT1, RPL32, SDHA
